Paper: PMC7131892 (part 34 of 222)
Gene lists read by software from the paper's tables and supplementary files (Rummagene). Names were converted to human gene symbols, whatever the organism studied; row order is not kept.

Column: NIHMS1554664-supplement-Sup_DataSet_5.xlsx-GO_SCZ-Unnamed_33
Caption: top of the list by performing an incremental enrichment analysis (Methods, see Supplementary Data 4–**5**)  Supplementary Data 5 Gene ontologies of brain disorder risk genes based on cMAGMA
Genes (190): ACHE, AGO4, ALG8, AMBRA1, ANKRD27, AP2A2, ARFGEF2, ARHGAP12, ARL6, ATP2A1, ATP5F1B, ATP6V1D, AVPR1A, B3GNT2, B3GNT8, BAG1, BAG3, BDNF, CACNB2, CACNG2, CAD, CASQ1, CATSPER2, CCM2L, CCNB2, CDC73, CDK5R2, CENPE, CENPS-CORT, CHD7, CHEK2, CHRNA3, CNGB3, CUBN, CYLD, CYP26A1, CYP4F2, DAGLA, DCAF13, DICER1, DLG4, DMPK, DNAH3, DNAI1, DNMT3B, DOCK10, DOCK4, DPYSL2, DRD2, EDC3, EEF2K, EGFR, EIF1B, EIF2AK4, EIF4EBP3, EIF5, ENO1, EPHA2, ERBB2, ERLEC1, ERN1, EVC, EXOSC3, FAAP20, FGF22, FKBP14, FOLR1, FOXP1, GCG, GFI1, GGA2, GHRL, GINS1, GLRA1, GMPPB, GRPEL1, HELQ, HNRNPK, HRC, HSPA9, HSPD1, HTR2A, IDO1, IFI6, IQGAP1, IRAK3, ITCH, JAKMIP1, KDM6B, KIF13A, KIF18B, KIF1B, LMNA, LRP6, LRRK2, LYN, LYRM1, MAT1A, MBD3, MCCC1, MEIOB, MINDY2, MPDZ, MTA3, MYH1, MYH6, MYH7B, NDUFS2, NEURL1, NLRP1, NRCAM, NRG3, NRN1L, NUMA1, OAZ3, OPN3, PANX1, PCBP2, PCCB, PCDHB1, PCDHB6, PCSK5, PDE2A, PER2, PHETA1, PKD2L1, PKM, PLD2, POLE2, POU1F1, PPP2R2A, PRKCE, PRKN, PRORP, PTGDR2, PVALB, RAB10, RAB28, RAB35, RAPGEF2, RARG, RASGRP2, RFX2, RHOA, RNF41, RPL9, RTN4, SDC1, SETD1A, SF3A2, SF3B2, SF3B6, SFTPD, SHISA2, SIRT2, SLC32A1, SLF1, SMDT1, SMG1, SORBS3, ST3GAL3, ST3GAL4, STX5, STXBP3, SYT14, TBC1D10A, TIAM1, TNFRSF10A, TP53, TP73, TREM2, TRPC4AP, TSG101, TTK, UBAP2L, UBXN7, UNC13B, VAC14, VDR, VPS39, WDR3, WDR82, WNT8A, XPNPEP3, XRN2, YIPF1, YKT6, ZFYVE19, ZNF365, ZW10

Column: NIHMS1554664-supplement-Sup_DataSet_5.xlsx-GO_SCZ-Unnamed_34
Caption: top of the list by performing an incremental enrichment analysis (Methods, see Supplementary Data 4–**5**)  Supplementary Data 5 Gene ontologies of brain disorder risk genes based on cMAGMA
Genes (180): ABI1, ACVR2B, AMOTL2, AP2A1, AP3B1, APLNR, AQP1, ARL6IP1, ATG5, ATP9A, ATXN7, AURKA, B2M, B3GNT3, B4GAT1, BCL2, CACNB3, CACYBP, CALM2, CAMP, CAPRIN2, CCT7, CD40, CDC42, CDS2, CELSR1, CFAP100, CHRNB3, CNOT4, CNTN2, COPZ1, COX5B, COX6A1, CPT1C, CRYM, CTSC, CYP4F12, DAZL, DCC, DDC, DDX21, DNAH8, DNAL4, DOC2A, DRD3, DSCAML1, EFNA4, EHD4, EIF4G1, ELFN1, EPN1, FAF2, FER, FOLR3, FUS, GCAT, GGA2, GGPS1, GIGYF2, GNAO1, GOLGA3, GOSR2, GPATCH3, GRB2, GRIK5, HABP4, HAND2, HDAC7, HFM1, HIF1A, HNF1A, HSCB, HSP90AB1, HTR3A, IGFBP5, IGSF9B, IL12RB2, IRF5, JAG1, JTB, KCNK3, KDM2B, KDM3A, KIF20A, KIF20B, KIF22, KIF23, KIF24, KIF2A, KIF2B, KIF5A, KLC1, LAPTM4B, LNPK, LRIT3, LRRC8A, MAPK10, MCM2, METTL4, MGAT4B, MPI, MRPS18A, MST1, MTA1, MTPAP, MYOCD, NALCN, NCK1, NDUFAF2, NEDD4, NLRC4, NOAZFP, NSD1, NVL, PCDHB7, PIK3R1, PNPO, PPIF, PPP1CB, PRKAB1, PRKCZ, PRKD1, PRKN, PRMT5, PRPF6, PTEN, PTK2B, RAB4A, RAP1A, RARB, RELB, RIGI, RNF168, RPLP0, RTEL1, RYR2, SAMHD1, SDF2L1, SESN2, SF3B1, SLC1A3, SLC22A14, SLIT2, SNAP23, SRSF5, ST8SIA1, STING1, STX3, SUFU, SULT1A3, SUMO1, SUMO2, SYT4, TAF5, TBL2, TBX1, TBX3, TEPSIN, TERT, TESK2, TGFBR3, TIMM50, TJP1, TLE2, TRIM63, TRPV4, TSPAN15, TTL, TXK, USHBP1, USP40, USP6, VAV3, VCP, VEGFA, VPS11, WDR18, WNT5A, YBX3, ZW10

Column: NIHMS1554664-supplement-Sup_DataSet_5.xlsx-GO_SCZ-Unnamed_35
Caption: top of the list by performing an incremental enrichment analysis (Methods, see Supplementary Data 4–**5**)  Supplementary Data 5 Gene ontologies of brain disorder risk genes based on cMAGMA
Genes (175): A3GALT2, AADAT, ALKBH5, AMBRA1, ANKRD27, ANP32B, AP2A2, AP3B2, ARHGEF16, ARID1A, ASCL1, ATP2B1, ATXN7L3, AXIN1, B3GALT2, B9D1, BBS2, BCL9, BET1, BIN3, BIRC5, BLM, BRAP, BST2, BTG2, CACYBP, CADM1, CASP8, CDC42, CELF4, CEMIP, CEP131, CERT1, CHRNA6, CHST2, CHUK, CKAP5, CORO1A, CRBN, CROCC, CRTC2, CSRNP1, CTSZ, CYB5R3, CYLD, CYTH1, DAG1, DARS2, DCT, DDX19A, DHX32, DLL1, DLX2, DMGDH, DNAH1, DNAJC4, DNM2, DYNLRB2, EED, EEF1B2, EEF2, EIF4G1, ELL, EPHA8, FCGR1A, FGF1, FGFR1, FOSL2, GALNT8, GFPT1, GNA14, GRAP, GREM1, GRIN3B, HACD4, HMBOX1, HNF1A, HNRNPC, HOXB2, HSPA8, HSPD1, ICAM1, ILK, INA, JAK2, KALRN, KARS1, KCNN1, KIF11, KIF19, KMT2D, KNL1, LRP1, LRP8, MACF1, MAP3K20, MAP3K7, MAPK1, MAPK8IP3, MCAT, MEF2C, MRTFA, NCF2, NCKAP1, NDUFS4, NETO2, NFKB2, NOG, NSFL1C, NTSR1, NUS1, PASK, PDE4B, PDE6G, PHB1, PITPNM2, PLEKHB2, POLD1, PPP2R2A, PRDM9, PRKAR2A, PRKN, PRPF3, PTPN11, RAB23, RAD23A, RASA3, RBBP8, REEP3, RGS9, RHOB, RNF8, ROBO2, ROCK1, RPL28, RRP8, SCLT1, SCN9A, SCRIB, SEC16A, SEC24A, SEPTIN2, SGSM3, SIRT2, SLC1A2, SLC22A3, SLC2A4, SLC30A1, SLC38A2, SLC6A4, SMAD3, SMAD7, SMARCD1, SPN, SPO11, STX17, STX18, SULT1A3, TADA1, TAF10, TBC1D10A, TGFB1, TGFB2, THBS1, TNR, TRH, TRIB3, TTLL1, UFD1, USP14, USP30, WDR1, WDR91, WRN, ZIC1

Column: NIHMS1554664-supplement-Sup_DataSet_5.xlsx-GO_SCZ-Unnamed_36
Caption: top of the list by performing an incremental enrichment analysis (Methods, see Supplementary Data 4–**5**)  Supplementary Data 5 Gene ontologies of brain disorder risk genes based on cMAGMA
Genes (168): ABI1, ACE, ACTB, ACVR1, ADAT1, AGBL5, AGO1, ANK3, ANKRD27, ANTXR2, AP1G1, AP2M1, ARCN1, ARG2, ARHGAP1, ARID1A, ATP2B4, ATP6V0B, ATP6V0E1, B3GNT6, BICD1, BIRC5, BRPF1, CABP1, CAMKK2, CAV1, CAV2, CDC42, CDK5R1, CDKN1B, CEMIP, CENPT, CHRNA5, CHST1, CLEC18B, COL5A3, COMT, CSPG5, DAB2, DCAF4, DDX23, DMRTA2, DNAAF11, DNAH6, DNAI2, EIF2B4, EIF3E, ELOVL2, EPB41L3, ERI1, EXOC4, EXTL2, FAF2, FDPS, FICD, FOLR1, FSCN1, FTO, FZD3, GALT, GLI3, GLS2, GNAQ, GOSR1, GOSR2, GRPEL1, HAMP, HDC, HIF1A, HOMER2, HOXB2, HSCB, HTR7, IFT20, IGSF21, ITGA8, ITGB1, KCNIP2, KCNJ3, KIF20A, KIF20B, LEP, LEPR, LRRK2, MAEA, MAP2K5, MAPRE3, MEIS1, MSH4, MTHFD1L, NABP2, NALF1, NBN, NDN, NDUFB6, NDUFS7, NFYC, NIN, NKX3-1, NOLC1, NPRL3, NRG3, NUCKS1, OTUB1, PALS1, PAPOLA, PCDH9, PCSK9, PDE6G, PHF2, PIK3C2B, PIK3R1, PITPNM3, PLA2G3, PMP22, POLI, POMT1, PROX1, PRXL2B, PSMC5, PTEN, PTPRS, RAB29, RAD21, RANGAP1, RB1, RNF126, RNF220, RPE65, RPL19, RPL3, RPS9, RSAD2, SAR1B, SEMA3C, SKAP1, SLC22A13, SLC26A8, SLC2A4, SLC8A1, SLC8A2, SLC9A1, SNCA, SPHK2, ST3GAL5, STAT3, STMN3, STX16, SULF2, SUZ12, SYNGR1, TAF2, TERF1, TERF2IP, TFAP4, TIE1, TLR9, TOPORS, TP73, TSC2, TXK, TXN2, USP15, VAMP5, VPS33B, WDR73, WNT5A, ZFYVE27

Column: NIHMS1554664-supplement-Sup_DataSet_5.xlsx-GO_SCZ-Unnamed_37
Caption: top of the list by performing an incremental enrichment analysis (Methods, see Supplementary Data 4–**5**)  Supplementary Data 5 Gene ontologies of brain disorder risk genes based on cMAGMA
Genes (163): ABAT, ACADM, ACTR10, ACVR2B, AHSA1, AP2A1, AP2M1, APBB1IP, ARID1A, ARPC5, ATCAY, ATP11B, B3GNT4, BAG2, BAHD1, BASP1, BBC3, BCKDHB, BNIP3, BSX, CACNA1A, CALM3, CCL19, CCT3, CD1C, CDC20, CDK5R1, CDKN2B, CENPE, CENPX, CHRAC1, CKS1B, COLGALT2, CREB1, CSNK2A2, CTNNB1, DCPS, DHX36, DLG4, DNHD1, DUSP5, ECT2, EEF2K, EPB41L5, ERBB2, ERCC2, EZR, FER, FGF4, FGG, FOLR3, FOXF1, GAL, GALNT15, GCG, GLI2, GLRA1, GLS, HNRNPC, HOMER2, HOXB4, HPGDS, HSPA8, HSPE1, HTR5A, IFNA5, JAK1, KCNS3, KIF21B, KIF3C, KIFAP3, KLHL21, LIMK1, LMF2, LRRC8A, MAEA, MAGI2, MAP1S, MDM4, MEF2C, MMD, MRPL11, MSH2, MTRF1, MZF1, NCALD, NDST3, NDUFB8, NEK7, NGFR, NOL3, NSMF, NUMBL, NUP62, OASL, OR2A4, P2RX5, PAICS, PARK7, PCDHB13, PDGFC, PDZK1, PEBP1, PEX10, PICK1, PIH1D1, POLR2C, POU1F1, PPP2R3C, PPP3CA, PRKCB, PRKD3, PRKG1, PROX1, PSEN1, PSMC6, PTGER1, PTK2B, PTN, RAB34, RAPGEF2, RARB, RASIP1, RB1, RNF133, RPL23, RPS6KA2, RTN4, SBF1, SCAP, SETD3, SFRP2, SLC25A17, SLC8A1, SLC8A3, SMC5, SNRPD2, SNX8, SPAG4, STAM2, STX12, STX1A, STX2, TECRL, TGFB2, TJP1, TMEM170A, TNFAIP3, TP53BP1, TP73, TRADD, TRIM36, TRIM9, TRMT11, TRPM6, TRPV4, TSNARE1, UIMC1, UPF3A, USP37, WNT2B, YEATS2, ZFAT

Column: NIHMS1554664-supplement-Sup_DataSet_5.xlsx-GO_SCZ-Unnamed_38
Caption: top of the list by performing an incremental enrichment analysis (Methods, see Supplementary Data 4–**5**)  Supplementary Data 5 Gene ontologies of brain disorder risk genes based on cMAGMA
Genes (161): ACCS, ACTR1A, ADGRF5, AKAP5, ANXA2, AP1S1, AP5Z1, ASS1, ATP2B4, ATP5PB, AXIN1, B3GNT3, B3GNT9, B4GALT6, BCL10, C1QTNF4, CAPZB, CASP2, CASQ1, CAVIN1, CBFB, CCK, CCND1, CCT2, CD14, CD1B, CDC5L, CDCA5, CDHR4, CFAP91, CHRNB2, CIAO3, CLASP1, CLIP1, CLSTN1, COL8A1, CPEB1, CRK, CTC1, CTH, CTTNBP2NL, CXCR2, DDX10, DKK1, DMC1, DNAJC4, DPYSL2, ESRRB, ETF1, EYA1, FANCL, FGFR1, FKBP1B, FLT3LG, GABPB1, GALNT10, GCG, GLI1, GNAI2, GSTZ1, HACD2, HAUS4, HOXC11, HPCA, HSP90AB1, IFNA16, IPO5, KCND3, KIDINS220, KIF17, KIF21A, KLHL12, KMT5A, LAMTOR2, LAMTOR3, LHPP, LMNA, LNX1, LRRK2, MAP1A, MAP1LC3A, MAP2K7, MAPRE3, MCM4, MEAF6, MED28, MEF2C, MLH1, MTG1, MTMR2, MUL1, MUS81, MYH9, MYOG, NDUFV1, NEK4, NFASC, NFX1, NOTCH1, NSG1, OTUB2, PACRG, PATZ1, PCDHB8, PDE1A, PDE2A, PDXDC1, PGGT1B, PHACTR4, PIP4K2A, PKP1, PLOD1, PPID, PPP1CC, PRPF40B, PTPRJ, PTPRO, PYCARD, RAB32, RAB3GAP1, RERE, RHOC, RNASEH2A, RNASEL, RPAP1, RPS13, RRAS, SALL1, SCN5A, SCRIB, SDF2, SF3A2, SIPA1L3, SLC22A1, SLC38A2, SLC6A3, SLC8A3, SMARCD1, SNRPB, SPA17, SRC, SRPK1, STK11, STX18, STX19, STXBP1, STXBP3, SULF2, SYK, SYTL3, TGFB1, TGFBR3, TGIF2, THUMPD1, TRIP13, TTLL1, UBXN2A, USP44, VAMP8, YKT6, ZNF106

Column: NIHMS1554664-supplement-Sup_DataSet_5.xlsx-GO_SCZ-Unnamed_39
Caption: top of the list by performing an incremental enrichment analysis (Methods, see Supplementary Data 4–**5**)  Supplementary Data 5 Gene ontologies of brain disorder risk genes based on cMAGMA
Genes (156): AANAT, ABCA7, ABL1, ACSS2, ACTL6B, AHCY, AIP, AJUBA, AKT2, ALDH1A3, ANP32E, AP5B1, ARID5B, ARL3, ARL6IP5, AZIN2, C2CD3, CCT6A, CD1E, CEBPE, CENPF, CHFR, CHRAC1, CHST6, CIMAP3, CLCN3, CLU, CPNE6, CTDNEP1, DCLRE1C, DDX28, DNAH2, DNAJA3, DNASE2, DRD2, DRD5, DTNA, EFHC1, EIF3B, ELOVL4, ENG, ENSA, EP300, ERBB3, ERCC2, ETV5, EXOC8, FGFR1, FMN2, FOXO3, GABPA, GLUL, GREM1, GRHL2, GRIN2D, GRM7, HAL, HAX1, HECTD1, HES1, HNMT, HNRNPM, HPCA, HTR3A, HVCN1, HYAL2, IFNA21, IK, IKBKB, INPP5K, ITGA8, ITPR2, KCNJ11, KIF14, KIF2B, LAMTOR2, LARGE1, LIN7A, LRP6, MAGOHB, MAP1B, MARCHF5, MEF2A, MT3, MTIF3, MTMR4, MYH9, MYO10, NDE1, NDUFS5, NEBL, NEUROD2, NF2, NKX2-5, NME8, NRIP1, NRP1, NSG1, NTF3, NTN4, NTRK1, OGFOD2, PABPC1L, PCDHB10, PDSS2, PEX19, PITPNM2, PLCL1, PPP1R13L, PRKAR1B, PTK2B, PTPRT, PUF60, PURA, PYCARD, RAB14, RAB35, RAB43, RBPJ, RELA, RFX4, RHOQ, RIPK2, ROPN1, RPGRIP1L, RRP15, RRS1, SCRIB, SDHB, SFRP2, SIRT1, SLC25A12, SLC25A20, SMARCD3, SMYD3, SNRPB2, SPTBN1, SRSF6, SUMO1, TAF10, TANK, TBC1D13, TKT, TOP6BL, TOR1AIP2, TRPA1, UBE2N, USP48, VAMP2, VAMP4, VAMP8, VCP, VWC2L, WHAMM, WNT2, XBP1

Column: NIHMS1554664-supplement-Sup_DataSet_5.xlsx-GO_SCZ-Unnamed_40
Caption: top of the list by performing an incremental enrichment analysis (Methods, see Supplementary Data 4–**5**)  Supplementary Data 5 Gene ontologies of brain disorder risk genes based on cMAGMA
Genes (154): ACOT8, ADAM10, ADAMTS2, AFTPH, AGO2, AKT1S1, AMPH, ANKRD27, ARHGAP29, ARL6, ARL6IP1, ATP13A1, ATP13A4, BANK1, BNIP3, CACYBP, CAD, CAMK2D, CCNT2, CDC23, CDC7, CENPS, CHMP6, CHMP7, CHRAC1, CLCN3, CNGA1, CNOT2, CTSG, DCLK1, DCXR, DDX20, DDX41, DNAH14, DNAH7, DNASE2, DOCK8, EDN1, EDNRA, EIF2B3, EIF4H, EP300, EPHA4, ESR1, EXOSC3, FBLL1, FBXW11, FER, FGF20, FNTA, FOXL2, GADD45A, GALNT5, GATAD2B, HERPUD2, HEXA, HIF1A, HMGA2, HOOK3, HSPE1, IARS2, IKBKB, ING5, IRF4, KCNG2, KIF14, KIF16B, KIF2C, KIT, KLC2, KMO, LARGE2, LSM8, MAGI2, MAPK1, MDM2, MEF2A, MLEC, MOV10, MOV10L1, MRPS11, MT2A, MYH14, MYOG, NACA, NDST1, NDUFB3, NEUROD4, NOS1, NPLOC4, NSG2, OAZ3, PARD6A, PAX8, PCDHB14, PHF19, PIGZ, PIK3R1, PIK3R2, PITPNM3, PKD2L1, PKM, PLXNB2, POLD3, POLR1A, POLR2E, POLR2I, POPDC1, POTEE, PRKCD, PRTFDC1, PSRC1, PTEN, PTK2, PTPN2, PTPRZ1, RAB14, RACGAP1, RNF11, RP1, RRAGC, RYR1, SCRIB, SEMA3A, SF3B1, SGSM2, SHISA6, SIRT1, SLC25A42, SLC39A5, SNCA, SNX3, SON, SOX10, SRR, STK39, STRN, STX12, SVIL, TBC1D12, TBC1D22B, TENM4, TGFB1, TNKS, TSNAXIP1, TUBG1, USP20, VCP, VDR, VPS29, WWP2, XRCC6, YWHAE, ZMYND8

Column: NIHMS1554664-supplement-Sup_DataSet_5.xlsx-GO_SCZ-Unnamed_41
Caption: top of the list by performing an incremental enrichment analysis (Methods, see Supplementary Data 4–**5**)  Supplementary Data 5 Gene ontologies of brain disorder risk genes based on cMAGMA
Genes (152): ACE, AGXT2, ALK, ALKBH4, ALOX5AP, AMH, AMOTL2, ANKLE2, AP2A1, APOBEC1, ARFGEF2, ARHGAP21, ARID5A, ATF4, ATG14, ATP6V0B, AURKB, BIRC5, BLM, BNIP3L, CAMK1, CAMK2A, CD244, CEBPG, CERK, CFAP73, CHEK1, CIITA, CLASP1, CLU, CNIH3, CNTRL, COPA, COPB2, DCPS, DDX51, DERL2, DNM1, DNM3, DOLPP1, DYNC2I2, EGFR, EHD1, EIF2S2, ELP1, EPHA6, ERCC4, ESRRB, FAF1, FBXL19, FCGR1A, FOLH1, GIT2, GLI3, GLUL, GNAS, GOLGB1, GOSR2, GRPEL2, GSDMD, GSK3A, GSN, GSTM4, HBEGF, HES1, HRH3, HTR1E, IFT52, IL12B, IL7, INSR, JAGN1, JAM3, KCNA2, KDSR, KIF15, KIF2A, KIF5A, KIT, KLHDC3, LNX2, LPIN2, LRP1, LTN1, MAP1LC3B, MAP3K5, MAPK1, MAPK8, MBP, MED1, MYBPC2, MYO1E, MZF1, MZT1, NAV1, NCK1, NDUFA3, NDUFA8, NEFH, NGRN, NLRC5, NR4A2, NTF4, NTRK2, PCDHB11, PCDHB12, PFDN5, PIK3CG, PMS1, POLR1F, PPP6R3, PRMT5, PRMT6, PROX1, PSME1, PTGES3, PTPN11, RAB3A, RAPGEF3, REC8, RGS2, RHD, RPGRIP1L, SCAMP3, SCRIB, SDC2, SEMA3C, SETX, SEZ6L, SF3A1, SIPA1L3, SIRT2, SLC19A2, SNCA, SND1, SNRPN, ST6GALNAC4, STON1-GTF2A1L, SUMO1, SYT9, TADA3, TBC1D1, TBX6, TERF1, THOC1, TP73, TRPV5, TSPO, USP3, VAMP8, VASH1, ZC3HC1

Column: NIHMS1554664-supplement-Sup_DataSet_5.xlsx-GO_SCZ-Unnamed_42
Caption: top of the list by performing an incremental enrichment analysis (Methods, see Supplementary Data 4–**5**)  Supplementary Data 5 Gene ontologies of brain disorder risk genes based on cMAGMA
Genes (144): ACHE, ADCY5, AGO3, AP1G1, ARFGAP2, ATP11A, ATP5F1E, ATP6V0A4, AUTS2, AVP, BHMT, BIRC7, BMP2, BUD23, C1QBP, CALM1, CCDC126, CCT8, CDK5RAP2, CEP83, CHRNA10, CHRNA4, CHRNA5, CKB, CLINT1, CLSPN, CLTA, CNTD1, CTH, CTNND1, DDX28, DDX42, DLG1, DNAH17, DNM2, DNTT, DOCK1, DPM2, DUSP16, ECD, ECT2, EIF2AK3, ELOVL3, ERO1B, EZR, GIPC1, GMEB2, GNB3, GOSR1, GTF2H1, HMGA2, HPN, HRAS, HSP90AA1, IFITM3, IFT57, IFT80, ITGA6, ITPK1, ITPR1, KAT5, KIF18A, KIF18B, KIF26B, KLHL20, KMT2B, LHX2, LIN7B, LONP2, LRRC4, LZTS2, MAPK15, MARCHF2, MAT2A, MBD3, MED1, MEF2C, MFHAS1, MLH1, MNT, MTHFS, MYO15A, NDUFV2, NGEF, NKD1, NUCKS1, PATZ1, PCDHGA1, PIN1, PLCL2, PLG, POLD2, PRDX6, PRKN, PRLH, PTGIR, QKI, RAB5B, RAB8B, RACGAP1, RAP2A, RBP2, ROCK2, RPS11, RPS16, RPTOR, SEC22A, SFPQ, SLC18A3, SLC7A11, SLC8A3, SMDT1, SMG5, SNRPD3, SOCS3, SRC, SSR1, SYT11, SYT12, TAL1, TBC1D19, TEK, TEP1, TEX14, TGFB1, TGFBR1, TH, TLE5, TMEM109, TMPRSS11D, TNK1, TRIM13, TSHB, TSPAN13, TTC28, TUBG1, TXN2, USP21, VAMP8, VSX1, WDR48, WDR73, XRCC5, ZC3H13

Column: NIHMS1554664-supplement-Sup_DataSet_5.xlsx-GO_SCZ-Unnamed_43
Caption: top of the list by performing an incremental enrichment analysis (Methods, see Supplementary Data 4–**5**)  Supplementary Data 5 Gene ontologies of brain disorder risk genes based on cMAGMA
Genes (143): ACVR1B, ADCY6, ADORA2A, ANK3, ASIC1, B3GALNT1, BAG2, BUB1B, CACNG6, CARMIL2, CAV2, CCL20, CD36, CDC34, CDK5R1, CFAP206, CHRNB1, CIT, CLN5, CLTB, COPB1, COX7C, CTR9, DCTN2, DDX47, DLG4, DNAI1, DNAJC10, DNTT, DPYSL2, EGR1, ENG, EXT2, FER, FKBP1A, FPGS, FRMD4B, GADD45A, GGA3, GIGYF2, GNB5, GOLGA5, GRB2, GRIN2A, GSDME, GSTA4, GTF2H3, HIP1R, HSP90AA1, HSPA2, IFNAR1, IL5RA, KCNMB4, KIF15, KIF2A, LIN7C, LMCD1, LRP2, LRRC4B, LSM7, MAP9, MAX, MINDY1, MNT, MRPL4, MTRFR, MYH7, NBR1, NCBP2, NCOA3, NCOA6, NCS1, NLE1, NLN, NOX4, NQO1, NUMA1, ORMDL2, OXT, PAOX, PAX2, PAXIP1, PCDHA9, PDIA3, PIAS4, PLA2G15, PMM1, PPM1A, PRKD1, PRPF19, PSMD5, RAB34, RALB, RANGAP1, RAPGEF1, RBM15, RBP1, RFX3, RGS4, RHCE, RNF212, RNGTT, RO60, RPF2, RPL13A, SCRG1, SELENON, SHANK3, SHTN1, SIPA1L3, SIX1, SIX4, SLAIN2, SLC32A1, SLC6A1, SLF2, SMARCA5, SNU13, SNX3, SPAG5, SRC, SREBF1, STBD1, STEAP3, STX16, TADA2B, TBCC, TET1, TGM1, TIPARP, TMCC1, TRIM71, TRNT1, TRPC4AP, TSSK6, TWNK, USF2, USP42, WASL, WNT5A, ZBTB48, ZMYND8, ZNF516

Column: NIHMS1554664-supplement-Sup_DataSet_5.xlsx-GO_SCZ-Unnamed_44
Caption: top of the list by performing an incremental enrichment analysis (Methods, see Supplementary Data 4–**5**)  Supplementary Data 5 Gene ontologies of brain disorder risk genes based on cMAGMA
Genes (142): ABCC9, ACOD1, ADORA1, ADSS1, AGFG2, AKAP6, ATP5PD, ATP6V0A4, BRD1, C14orf39, CALB1, CCDC14, CCNT2, CERS1, CHD1, CHRNA4, CHRNA7, CLIP3, CLU, CNGA4, CNN3, CRIM1, CRIPTO, DDX6, DLG4, DNAH8, DPY30, ECE1, EEFSEC, ENDOU, EPB41L3, ERBB4, EVI5, EZR, FASTKD4, FBXL2, FCGR2B, FGF8, FGFR1, FLNB, FRS2, FSCN3, GAK, GALNT6, GATA3, GLI2, GRB10, GRIN1, GSTA3, H2AZ2, HECTD3, HIF1A, HNMT, HSPA2, HSPA9, IFNA5, ITCH, KIF6, KLF5, KYNU, LIF, LONP2, LSM4, MBD3, MOV10L1, MRNIP, MSGN1, MSL2, MTPAP, MUC3A, NBAS, NCK1, NDUFA13, NDUFA5, NDUFB1, NIN, NOS1, NRP1, OR56A4, PABPC1L, PCDHA8, PDE6B, PDPN, PER2, PFKFB2, PHB2, PITPNB, PKD2L1, POLR2F, PPIL2, PRC1, PRPF3, PRUNE1, PSMD8, PTCH2, PTP4A1, QPRT, RAB27A, RAB3GAP2, RAD51C, RAN, RAP1A, RAP2A, RGS14, RIF1, RPL12, RPS19, RPS6KA5, SCN5A, SDF2L1, SIRT4, SLC1A7, SLC25A29, SLC30A3, SLC41A1, SMG7, SNX4, SOX4, SPIN1, SPRY2, SPTBN2, SRD5A1, STRN, STX2, TCP1, TEN1, TGFB2, TNFRSF13C, TOM1L2, TOP2B, TPGS1, TRIP13, TRPM4, TRPV4, TTLL8, TWF2, TYRO3, UBXN2B, USP12, USP6, VAPB, WASHC5

Column: NIHMS1554664-supplement-Sup_DataSet_5.xlsx-GO_SCZ-Unnamed_45
Caption: top of the list by performing an incremental enrichment analysis (Methods, see Supplementary Data 4–**5**)  Supplementary Data 5 Gene ontologies of brain disorder risk genes based on cMAGMA
Genes (138): ABHD17A, ABITRAM, ADAM17, ADORA1, AP2A2, ARPC5, ATF4, ATP1B3, BCKDK, CACTIN, CANT1, CAPNS1, CARD8, CD3G, CDC25B, CFAP74, CLU, CNGB1, CNOT1, CNOT2, CNTN2, CNTROB, COL19A1, CTH, CTSF, CXCR5, DNAAF10, DNAAF4, DOCK8, DPYSL2, DRD1, DST, DUSP2, DYRK2, EDN1, EEF2K, EGF, EIF5A, EXOSC7, FAT1, FES, FOXP2, FSHR, GCNT3, GHRHR, GRIN1, GSS, H3-3A, HOXA1, IFNA16, IFT46, ITGA8, JAK2, JOSD1, KIF20A, KIF25, KIF27, KIFBP, KLF5, KRT31, LIMK1, LIN7B, LMF1, LRP4, LRWD1, LTBP3, LTBR, MAPK1, MAPK15, MEN1, MIA3, NDC80, NDUFA10, NDUFA12, NFAT5, NOS1, OTULIN, P2RX4, PARD3B, PCDHA7, PDGFRA, PFDN1, PIKFYVE, PIN1, PINX1, PITX3, PPP1R9A, PPP2R5D, PTEN, PTGES3, PTGS2, PTK2B, RAD51B, RAP1A, RBX1, RECQL5, ROCK1, RPL23A, RPS25, RTCB, RUVBL1, S100A13, SACK1H, SDF2L1, SEMA3C, SESN3, SFRP1, SGPP1, SIPA1L2, SLC22A4, SLC8A2, SLC8A3, SLC9A1, SMARCAD1, SNRPA1, SPOCK1, SREBF1, SUFU, SYT4, SYT5, TBC1D13, TBC1D30, TCF3, TDO2, TESK1, THBS1, TLR2, TLX3, TMED7, TOMM20L, TP53INP2, TRPC4, TYW2, VAMP4, VRK1, WARS1, WBP2NL, YWHAE

Column: NIHMS1554664-supplement-Sup_DataSet_5.xlsx-GO_SCZ-Unnamed_46
Caption: top of the list by performing an incremental enrichment analysis (Methods, see Supplementary Data 4–**5**)  Supplementary Data 5 Gene ontologies of brain disorder risk genes based on cMAGMA
Genes (134): AARS1, ABL1, ACMSD, ACTN2, ADGRB3, AGTPBP1, ALG14, ANG, AP1B1, ARK2C, ARL14EP, ARL6, ARPP19, ASH1L, ATG14, ATL3, ATP5IF1, BAG1, BORCS5, C2CD5, CACNA2D1, CAMSAP2, CARF, CCT3, CDC14A, CDC37, CFAP20, CHAMP1, CHST4, CPE, CPNE6, CPSF6, CTCF, DERL1, DLG1, DMPK, DNAJA3, DNAJB9, DNER, DNM1, DSP, EIF2S1, ENO3, EPHA10, FAH, FASTKD4, FERMT1, FGFR3, FLT3LG, GAL3ST1, GATA5, GNAI1, GNB2, GNG2, GRID2, GRM2, GTF3C1, HOOK2, HTR1A, ID4, IFNAR2, IPO9, ITGAV, ITM2B, JAK1, KANK1, KCNK2, KLF10, LAMTOR2, LCK, LRP5, MAP3K12, MAP4K1, MTR, MYH2, NDUFA6, NFAT5, NUP62, OAS3, P2RX4, PAX8, PBRM1, PCDHA5, PDCD6IP, PDE4B, PDGFD, PF4, PFKFB2, PFN2, PHOX2A, PLEKHA1, PPM1G, PRKCD, PRPF4, PSEN1, PTAR1, PTGES3, PTK2B, RAB3GAP2, RAB6B, RAD1, RAE1, RARRES2, RPL18A, S1PR1, SET, SGF29, SGIP1, SLC22A5, SLC38A2, SLC6A4, SMARCD3, SMARCE1, SPAG16, SRC, SSH1, STAM2, STIM2, STK4, STUB1, SYCP1, SYT5, TAB1, TCTN3, TEX19, THOC5, TOLLIP, TP63, TRAF6, TRIM9, TTC1, UCHL1, UNC13A, YLPM1

Column: NIHMS1554664-supplement-Sup_DataSet_5.xlsx-GO_SCZ-Unnamed_47
Caption: top of the list by performing an incremental enrichment analysis (Methods, see Supplementary Data 4–**5**)  Supplementary Data 5 Gene ontologies of brain disorder risk genes based on cMAGMA
Genes (133): ACTG1, ADAR, ADCY2, AHI1, AJUBA, AKAP8, ANXA3, ARHGAP21, ARHGEF2, ARRB1, ATP2B1, BIRC7, CALR, CAPRIN1, CARD8, CD40, CEMIP, CFL1, CHAC1, CLN5, CNOT6, CORO1B, COX11, COX4I2, CRK, CTCF, CTTN, CXCL12, DMAP1, DNAH1, DNAJB1, DYNLRB1, ECT2, EGR2, EIF4E2, EMC6, ENAM, EPHA4, ETF1, EXOC4, EXOC8, EXOSC5, FASTKD5, FKBP1A, FUT9, GALNT1, GBF1, GCK, GJA1, GLDC, GLS2, GNAI2, GNL3, GORAB, GPR21, GSTK1, HNRNPD, HOMER2, HPS1, IFT20, IFT74, INVS, ITGAV, JPH3, KCNQ5, KIAA0753, KIF22, KMT2D, LRRK2, MAS1, MEF2C, MLX, MMP24, MTG2, MYH7, MYLK3, MYO1D, MYO3A, NCOA1, NDEL1, NDUFA13, NEFH, NEURL1, NPY5R, NR4A2, NRP1, NSD2, NTRK1, NUDT5, OAS2, ORMDL1, OVOL1, P3H1, PAM16, PANX1, PAX2, PCDHA4, PRKACA, PSMC6, PTEN, PTK2B, PTN, RAD51D, RCAN3, RHBDL1, RNF168, RRAGA, SACK1D, SALL1, SENP1, SLC7A8, SMARCE1, SMU1, SNAP25, SPTB, SRC, STX17, TADA1, TARS2, TDP2, TFAP2A, TGS1, TRDN, TSG101, TUBG1, UBXN2B, USP43, VAMP4, VAMP8, VANGL2, VCP, WHAMM, ZMAT5

Column: NIHMS1554664-supplement-Sup_DataSet_5.xlsx-GO_SCZ-Unnamed_48
Caption: top of the list by performing an incremental enrichment analysis (Methods, see Supplementary Data 4–**5**)  Supplementary Data 5 Gene ontologies of brain disorder risk genes based on cMAGMA
Genes (130): ACTL6B, AGO2, AKR1C1, ALDH3B2, AMN, AP2A1, AP2A2, APP, ARHGEF2, ASCC3, ASIC1, AVPR1A, BRIX1, CALB1, CAPN3, CARF, CAV1, CCL19, CD34, CDH23, CHRNA4, CLASP2, CMAS, CNOT4, CNOT6, CPEB2, CXADR, CYTH1, DECR1, DNM1, DOCK10, EDN1, EFHC1, EFNA5, EPO, ERCC2, EVC, FANCM, FGF22, FKBP6, GABRA5, GALNT2, GDPD1, GLI1, GNAS, GNB4, GPI, GRAP2, GRPEL1, HLTF, HSP90B1, HTR1D, IDH3B, IFT81, INO80E, IST1, JAK1, KANK1, KDM5A, KDR, KIF7, KLC1, LIF, LRGUK, LRP2, LRRK2, LTC4S, LYN, MACROH2A2, MAPKBP1, MRPS17, MTARC2, MYL2, NCSTN, NDC80, NDUFA2, NDUFV2, NIPBL, NUP62, OPA1, ORC1, PBX3, PCDHA2, PDPK1, PHF5A, PHGDH, PLAT, PLXNA2, PPP3CC, PRKCB, PRKCE, PSMA3, PTPN2, RAB14, RAB20, RAN, RNF24, RPL23, RPL28, SALL1, SEC31A, SELENOS, SESN2, SET, SHTN1, SIN3A, SLC27A3, SLC9A1, SPPL2A, SRSF6, SSH3, STX12, SYT11, TAB1, TAF7, TBC1D15, TFAP2A, TIMM10, TOX3, TRPC3, UBN1, USP25, VAMP8, WLS, WNT2B, WNT3, WNT9B, XDH, XYLT1, YWHAE

Column: NIHMS1554664-supplement-Sup_DataSet_5.xlsx-GO_SCZ-Unnamed_49
Caption: top of the list by performing an incremental enrichment analysis (Methods, see Supplementary Data 4–**5**)  Supplementary Data 5 Gene ontologies of brain disorder risk genes based on cMAGMA
Genes (126): AGT, APBA1, ARHGAP40, ARL6IP1, ASIC2, ATP8B4, AURKA, AZIN1, BIN1, CALD1, CAMK2A, CAMSAP3, CAPN2, CAPZA2, CARD8, CDC14B, CHD7, CHMP2A, CLCN3, CNOT1, COMT, COXFA4, CRX, CSF2RB, CYP1B1, DCST1, DDX1, DENR, DLG4, DNAJB1, DPY19L1, DROSHA, DYNC2I1, ECH1, EEF1A2, EP400, EPHB4, ERCC2, GADD45A, GALNT13, GLI2, GOT1, GPR52, GRHL2, GRIA1, GSTM2, HIF1A, IFT74, IRAG2, JSRP1, KCNA1, KCNJ11, KDF1, KIF21B, KIFC2, LIN7A, LIN7B, LRP1, LRRC8A, MAPK7, MAZ, MGRN1, MOV10L1, MYH7, NFKB2, NIPSNAP1, NKTR, PARP1, PCDHA1, PEMT, PRMT5, PSEN1, PTK7, PTPA, PTPN11, RAB14, RAB5A, RAD51C, RELA, RHOD, RNGTT, RPL11, RPL19, RPS6KB1, RPTOR, SEC31A, SELENOS, SFTPC, SLC24A4, SLC2A4RG, SLX4, SNRPF, SP3, SPAG17, SPIDR, SPIN1, SPTSSB, STAT6, STIL, STX12, SUB1, SYT3, SYT4, TAX1BP1, TBC1D14, TBC1D19, TESC, TGFB1, TIMM10B, TJP2, TLL2, TLR2, TPH2, TRAPPC1, TRIM28, TRPC3, TRPC4AP, TRPV4, TUFM, UBXN2B, USP16, USP4, VPS4A, VRK1, WNT4, ZSCAN10

Column: NIHMS1554664-supplement-Sup_DataSet_5.xlsx-GO_SCZ-Unnamed_50
Caption: top of the list by performing an incremental enrichment analysis (Methods, see Supplementary Data 4–**5**)  Supplementary Data 5 Gene ontologies of brain disorder risk genes based on cMAGMA
Genes (126): ABCB11, ABCE1, ADIPOQ, AKR1C3, AP2A1, APP, ARIH2, ATG12, BCCIP, BIRC5, CACNA1A, CAP2, CAPN3, CCNT2, CCT2, CHD2, CHUK, COL1A1, CPNE2, CSNK1G2, CXCR4, CYLD, DNAJB5, DOC2B, DSTYK, EED, EEF1A2, EFL1, ELMOD1, ENO3, EPCAM, F2, FARS2, FBXO31, FKBP1B, FUT1, FZD7, GET3, GSTA1, HACL2, HAND1, HDAC5, HIP1, HIRA, HPN, HYDIN, IL4I1, IMMT, INHBB, INPP5K, JADE1, JOSD2, KIF17, KIF5C, KLF1, LIN28A, LLGL2, LMAN2L, LRAT, LYL1, MEIS3, MKKS, MORF4L1, MTAP, MYC, MYH10, MYO5C, NEURL1, NFASC, NOD2, NR2E1, OPRK1, PANX1, PDE1B, PDE4D, PIBF1, POMGNT2, PPP3CA, PRG3, PSMC1, PTN, PTPN11, PTPRS, PXN, RAB10, RAD1, RALB, RBP4, RIGI, RPE65, RPL23, RPS15, SCRIB, SDCBP2, SEC24B, SEPTIN4, SESN2, SFTPB, SH2B1, SHISA6, SLA2, SLC18A3, SLC38A7, SLN, SMAD3, SRSF5, STAT3, STK4, STXBP1, SULT1A3, SUN2, SYT11, SYT6, TACR2, TENM3, TENT5A, TOR1B, TRAF3, TRAF6, TRH, TTC21B, TXNL4B, VAMP8, XAB2, XRCC2, ZNF365

Column: NIHMS1554664-supplement-Sup_DataSet_5.xlsx-GO_SCZ-Unnamed_51
Caption: top of the list by performing an incremental enrichment analysis (Methods, see Supplementary Data 4–**5**)  Supplementary Data 5 Gene ontologies of brain disorder risk genes based on cMAGMA
Genes (124): ACIN1, ACTG1, ADH4, AGO3, AKT2, ALB, ATL1, ATP2A2, ATP2B2, ATP6V0D2, B4GALT1, BCL2, BMPR1B, CACNG8, CAMSAP2, CASP2, CAV1, CBX1, CHMP2A, CHRNB2, CHRNG, CTC1, DAG1, DBP, DDX25, DKK1, DLX5, DNAH3, DNAJA4, DNAJB5, EIF2A, EME2, FADD, FBXO31, FERMT1, FGD3, FGFR1, FOSL2, GAB1, GAL3ST3, GATA2, GRB2, GRIN2D, GSK3B, GSTA2, HGS, HIP1R, HPX, HSPE1, ITPKB, KIF1C, KIF5B, KIFAP3, LARGE1, LGSN, LHCGR, LRRC8E, MAPK15, MAST1, MASTL, MCRS1, MYL6, MYSM1, NAT10, NDUFAF4, NEFH, NGF, NHERF1, NKX2-2, NLGN1, NSF, NSRP1, NTRK3, OPN4, ORC6, OSR1, PARD6B, PARVB, PCDHA13, PDS5B, PIAS2, PICALM, PLK2, PPIB, PPP2R1A, PSMB5, PTK6, PTK7, RAB14, RAD50, RAF1, RELCH, RPL34, RUVBL1, SACK1D, SCYL1, SEC22A, SF3B1, SHISA8, SLC13A5, SLC7A4, SLC9A1, SOX6, SP3, SRC, ST8SIA6, STK11, STUB1, STX17, SUMO1, TBC1D30, TBC1D5, TENT4A, TERF2IP, TFAP2A, TIMM17A, TPH2, TUT7, TXNL4A, UBE2G1, USP40, VEGFA, WNT5A, XBP1

Column: NIHMS1554664-supplement-Sup_DataSet_5.xlsx-GO_SCZ-Unnamed_52
Caption: top of the list by performing an incremental enrichment analysis (Methods, see Supplementary Data 4–**5**)  Supplementary Data 5 Gene ontologies of brain disorder risk genes based on cMAGMA
Genes (121): ACOX1, ACTB, AHR, AKR1C4, ARL6IP5, ATAD5, ATP2A3, ATP4A, B3GNT4, B4GALNT1, BCR, BIRC2, BTBD2, CALM2, CALR, CCDC97, CCL21, CD274, CHMP2B, CLDN5, CNIH3, COPG1, CPNE2, CSTF1, DBN1, DCTN3, DDX1, DIS3, DLX5, DMAP1, DNAH7, DNAJC3, DOCK4, ECT2, EEF1G, EGF, EGR1, EIF2AK3, EIF2B5, ERBB2, EXOC4, EXT1, EZR, FGF7, GET4, GGT5, GLI1, GLIS2, GRIN3A, GRIN3B, GSN, GSTP1, GXYLT1, H3C13, HCK, HES1, HNRNPC, HOMER2, HOXA5, HOXA9, HP1BP3, IRF2, JAG1, KIF1A, KLC2, LRRC8C, MED10, MIOS, MYH9, NAPEPLD, NAPSA, NCS1, NLGN2, NSF, NUP214, OGG1, P4HA1, PAK2, PARP1, PCDHGC3, PDGFB, PDIA3, PLK1, PPARGC1A, PPP3CC, PRMT8, PRPF19, PSMC5, PTPN23, RAB11FIP5, RAD23B, RARS2, RNF121, RPF1, SIPA1L1, SLC6A4, SRC, SYCP1, SYTL2, TBC1D15, TBC1D5, TCIRG1, TFEC, TFR2, TGFB1, TGFB2, THG1L, TIMM10, TIRAP, TMCO1, TMED2, TP53, TPPP3, TRPV5, UBE2I, USP1, VASP, WFS1, WWC1, YY1, ZNRF3

Column: NIHMS1554664-supplement-Sup_DataSet_5.xlsx-GO_SCZ-Unnamed_53
Caption: top of the list by performing an incremental enrichment analysis (Methods, see Supplementary Data 4–**5**)  Supplementary Data 5 Gene ontologies of brain disorder risk genes based on cMAGMA
Genes (120): ABHD17C, ABLIM1, ACTG1, AJUBA, ANKZF1, AP3B1, APOBEC1, APOD, ARPIN, ASIC2, ATP5MC2, AURKA, B3GNT7, CA9, CACNA1A, CDC42EP2, CFAP157, CHST11, CIB1, CNTN2, CRYZL1, DBH, DCAF1, DNMT3A, DYRK2, EDN1, EIF3H, ELMOD3, EP300, ETFB, EZH2, FGF9, FKBP1A, FKBP1B, FUT2, FZD3, GATA3, GEMIN7, GRIK2, GRIN2B, HAAO, HMBS, IFNA10, INVS, ITPKB, ITSN1, KIF13A, KIF18B, KIF3A, KPNA1, LOXL2, LRRC8D, MADD, MCM6, MIS12, MLH1, MYOZ2, NAPRT, NCOA2, NEDD9, NEK1, NEURL1, NF2, NPHP1, NPM1, PARD6A, PARP11, PCDHGC5, PLCL2, POLR3G, PRKAB2, PRKD1, PRPF3, PRPF6, PSMA6, RAB10, RAE1, RAP1GAP, RHEB, RNF40, RPAP2, RPS13, SEC24D, SEH1L, SERPINE1, SLC26A1, SLC8A2, SLF1, SMAD4, SMARCA2, SMPD2, SNRPA1, SNTB2, SNX19, SPAG16, SPAG6, STARD3, STAT2, STX16, SYCE3, SYMPK, SYT16, TBCD, TECTA, TFEC, THBS1, TIMELESS, TLL2, TNFRSF8, TNNC1, TOX4, TRADD, TRDN, TRPC1, UPB1, USP6, WBP11, WNT5A, WRN, ZFP36

Column: NIHMS1554664-supplement-Sup_DataSet_5.xlsx-GO_SCZ-Unnamed_54
Caption: top of the list by performing an incremental enrichment analysis (Methods, see Supplementary Data 4–**5**)  Supplementary Data 5 Gene ontologies of brain disorder risk genes based on cMAGMA
Genes (118): ACVR1, ALDH7A1, ARHGEF1, ARHGEF28, ARPP19, ASIC2, AXIN1, B3GNT8, C2CD5, CACNA1A, CACNA1B, CALB1, CALM2, CCM2L, CDC73, CENPS-CORT, CHMP5, COX5B, DDX17, DGKQ, DHX35, DIMT1, DLX1, DPM2, ECEL1, EDEM2, EIF4EBP2, ESCO2, FA2H, FBXO5, FLT1, FNTB, FRMD4B, FZD9, GGT1, GLI3, GNAI2, GNMT, GP1BA, HADHA, HOXA5, HPS5, HSPD1, IFNB1, IFNG, JADE1, KCNA1, KCNJ11, KDM2B, KHDRBS2, KIF23, KIF24, KIF3B, LSM4, MAP2K5, MBP, MCM9, MLH1, MYH8, NCBP2, NCOR1, NCS1, NDUFS3, NFKBIA, NHEJ1, NOTCH1, NRBP2, NUMB, P2RX3, PALM, PCDHGC4, POLE4, POLK, PPP1CA, PREB, PSEN1, PTBP2, PTPN1, RAF1, RPS6KB1, RYR1, SATB1, SLC25A22, SLC31A1, SNCA, SNRPG, SNX21, SOS1, SRC, SRCAP, SRR, ST3GAL2, SULT2A1, TBC1D14, TBC1D5, TCP1, TENT4B, TIAM1, TINF2, TLN2, TMBIM6, TMEM108, TMEM175, TMEM214, TOP2B, TRIM46, TRPM6, TTBK2, TWF2, UBE3B, UBR5, UNC13A, VPS26B, VPS4A, VTI1A, WNK4, ZC3H12A, ZFYVE1
